Gene lists read by software from the paper's tables and supplementary files (Rummagene). Names were converted to human gene symbols, whatever the organism studied; row order is not kept.

Genes (5): GRIN2D GRIN2A GRIN2C GAPDH GRIN2B
Column: 12906_2022_Article_3765.nxml--Gene
Caption: effect of treatment on the hippocampal gene level of AMPAR (α-amino-3-hydroxy-5-methyl-4-isoxazolepropionic acid receptor) subunits GluR**1**  Primer sequences for qRT-PCR reactionβ-actinGAPDHGluR1NR1NR2ANR2BNR2CNR2D

Paper: PMC9644610
